Paper: PMC10185894
Source: Rummagene, which extracts columns of genes from supplementary tables. Genes are given as human symbols even where the study used another organism, and not in the table's order.

Column: fimmu-14-1167666.nxml--Target
Caption: first clinical trial of CAR-NK cell treatment focused on CD19 as a target (see **Table 5**)  Current CAR-NK cells clinical trialsCD19NKG2D ligandsAnti-CD33/CLL1CD19-CD28-zeta-2A-iCasp9-IL15CAR.70/IL15CD30BCMANKG2DPD-L1HER2GD2PSMAROBO1Mesothelin5T4
Genes (8): CD19, CD274, ERBB2, FOLH1, KLRK1, ROBO1, TNFRSF17, TNFRSF8
